Gene lists read by software from the paper's tables and supplementary files (Rummagene). Names were converted to human gene symbols, whatever the organism studied; row order is not kept.

Genes (8): C12orf57, C2, C3, C4A, C5, C6, C7, C9
Column: pone.0179943.s004.xlsx-Sheet1-Final_ID
Caption: Macroscopic, culture, molecular, and histological findings in 11 control rhinoceroses.(XLSX)  Click here for additional data file

Paper: PMC5501512
